Paper: PMC9833269
Gene lists read by software from the paper's tables and supplementary files (Rummagene). Names were converted to human gene symbols, whatever the organism studied; row order is not kept.

Column: main.nxml--Gene; mmc1.docx-4-Gene
Caption: SNPs present in the PRS and their respective weights and frequencies are described in **Table 2**  List of genotyped SNPs associated with an increased LDL-cFH/M+ (n = 193)PCSK9CELRS2APOBABCG8SLC22A1HFEMYLIPST3GAL4NYNRINLDLRAPOE
Genes (10): ABCG8 APOB APOE HFE LDLR MYLIP NYNRIN PCSK9 SLC22A1 ST3GAL4

Column: mmc1.docx-3-Gene
Caption: Multimedia component 1
Genes (8): ABCG8 APOB APOE LDLR MYLIP NYNRIN SLC22A1 ST3GAL4
